Source: Rummagene, which extracts columns of genes from supplementary tables. Genes are given as human symbols even where the study used another organism, and not in the table's order.

Genes (20): ATF4, CA1, DDX3X, DYNLL1, ESPN, HBG1, HMGB1, MACF1, MBNL1, MBNL3, OPA1, PLEC, PRRC2C, RPL21, RPLP0, SDCBP, TFDP2, TMEM63B, UBE2V1, WBP2
Column: 41598_2025_Article_20187.nxml-Table_4-mRNA

Genes (318): AFF1, AKT1, AKT2, ANAPC11, ANAPC13, ANAPC7, AP2A1, AP2A2, AP2B1, AP2S1, APBB1, APOE, APP, ATF4, ATM, ATP5F1C, ATP5MC2, ATP5ME, ATP5MG, ATP5PD, ATP5PF, ATP5PO, ATP6V0B, ATP6V0E1, ATP6V0E2, ATP6V1A, ATP6V1D, ATP6V1E1, BCL10, BCL2, BCL2A1, BCL2L1, BCL2L11, BIRC2, BIRC3, BLNK, BRCA1, BTK, BTRC, CAPN1, CARD11, CASP7, CASP9, CCL4, CCL4L1, CCNA2, CCNB1, CCNB2, CCND3, CCNT1, CD14, CD40, CDC16, CDC25B, CDC27, CDC42, CDC7, CDK7, CFLAR, CHEK2, CLTC, COX11, COX17, COX5B, COX6C, COX7A2, COX7B, COX7C, COX8A, COXFA4, CSNK2A1, CUL2, CUL3, CUL4A, CXCL2, CXCL8, DCTN2, DCTN4, DDB1, DDIT3, DDX5, DET1, DLG4, EIF2S1, ELANE, ELOB, ELOC, ERC1, FANCL, FBXW11, FBXW8, FZR1, GADD45B, GADD45G, GAPDH, GNAI2, GZMB, H3-3A, H3C13, H3C14, H3C15, H3C2, H3C3, H3C6, HERC3, HERC4, ICAM1, IGF1R, IL1B, IL1R1, IRAK1, IRAK4, JUP, KDM6A, LAT, LCK, LMO2, LTA, LTBR, LYN, MAD1L1, MAD2L2, MALT1, MAP3K14, MAP3K7, MAPK3, MAPK8, MAPK9, MAX, MCM4, MCM7, MDM2, MEF2C, MEIS1, MEN1, MGRN1, MLLT3, MMP9, MPO, MRPL10, MRPL24, MRPL27, MRPL3, MRPL30, MRPL33, MRPL36, MRPS11, MRPS12, MRPS17, MRPS18C, MRPS7, MYC, MYD88, NAE1, NCOR1, NDUFA1, NDUFA10, NDUFA12, NDUFA3, NDUFA5, NDUFA6, NDUFA7, NDUFB1, NDUFB10, NDUFB2, NDUFB3, NDUFB4, NDUFB6, NDUFB9, NDUFC1, NDUFS1, NDUFS2, NDUFS5, NDUFS7, NDUFV3, NEDD4L, NFKB1, NFKB2, NFKBIA, NR1H2, NSD2, ORC1, ORC3, ORC4, PARK7, PBX1, PCNA, PIDD1, PIK3CA, PIK3R1, PIK3R3, PKMYT1, PLAU, PLCB3, PLCG1, PLCG2, POLR1D, POLR2B, POLR2H, POLR2J, POLR2K, PPP3CB, PRKACB, PRKCB, PRKCQ, PRKDC, PRKN, PSEN1, PSENEN, PTGS2, PTK2, RAD21, RBL1, RBX1, RELA, RELB, REST, RIPK1, RPL10, RPL11, RPL12, RPL14, RPL15, RPL17, RPL18, RPL21, RPL23, RPL26, RPL27, RPL27A, RPL28, RPL3, RPL30, RPL32, RPL34, RPL35A, RPL36A, RPL36AL, RPL37, RPL6, RPL7, RPL9, RPLP0, RPLP2, RPS13, RPS14, RPS15A, RPS16, RPS19, RPS2, RPS20, RPS23, RPS24, RPS25, RPS27, RPS27A, RPS27L, RPS3A, RPS7, RPS8, RPS9, RPSA, SDHC, SDHD, SKP1, SMAD2, SMAD4, SMC1A, SNCA, SOD1, STAG2, SUPT3H, SYK, SYVN1, TAB3, TAF4B, TCF3, TIRAP, TLR4, TNFAIP3, TNFRSF11A, TNFRSF13C, TNFRSF1A, TNFSF13B, TNFSF14, TP53, TRADD, TRAF1, TRAF3, TRAF5, TRIM25, TRIM32, TRIP12, TTK, UBA2, UBA52, UBC, UBE2B, UBE2D3, UBE2E3, UBE2F, UBE2H, UBE2I, UBE2J2, UBE2Q2, UBE3A, UBE3B, UQCR10, UQCRB, UQCRQ, VDAC1, VDAC2, VHL, XBP1, XIAP, YWHAB, YWHAZ, ZAP70
Column: 41598_2025_20187_MOESM2_ESM.xlsx-string_interactions_highest_con-name; 41598_2025_20187_MOESM2_ESM.xlsx-string_interactions_highest_con-shared_name

Genes (697): ABCA7, ABCC5, ABCF2, ABTB1, ACAD9, ACADM, ACHE, ACO2, ACSF3, ACTN1, ACVR1B, ADAM19, ADAM8, ADAMTS10, ADD1, ADGRE5, ADGRG1, ADM, ADPGK, ADTRP, AFDN, AGAP3, AHDC1, AHSA1, AKAP8, ALG3, ALKBH2, ALMS1, AMPD2, AMT, ANAPC5, ANKDD1A, ANKRD27, ANKRD46, APBA2, APBB1, APBB3, APOC2, ARAP3, ARFGAP2, ARFGAP3, ARFIP2, ARFRP1, ARHGAP25, ARHGAP27, ARHGAP4, ARHGEF1, ARHGEF16, ARHGEF2, ARL4A, ARRDC2, ASB8, ASCC1, ASIC1, ASL, ASPH, ASPSCR1, ATG101, ATG9A, ATP2A3, ATP2C1, ATP5MF, ATP5MJ, ATXN2L, ATXN3, B9D1, BCL7B, BKGD, BRD2, BSDC1, BTNL8, BUD23, C15orf40, C19orf47, C21orf58, C2CD3, CACNA1A, CACNA2D2, CACNA2D4, CACTIN, CAMSAP3, CAMTA2, CAPN3, CAPNS1, CAPRIN2, CARMIL2, CARNS1, CARS1, CASP8, CBX7, CCDC142, CCDC57, CCDC61, CCDC88B, CCL28, CCT3, CD177, CD300A, CD40, CD59, CD81, CD82, CDH23, CDK10, CDK16, CELF3, CEP70, CERS4, CERS5, CFAP298, CFAP410, CHD2, CHD3, CHID1, CHN2, CHRAC1, CHRNA7, CHRNE, CHST15, CIC, CLASRP, CLDN15, CLEC7A, CLMB, CLU, CNDP2, COA8, COG4, COPB2, COPS2, COPS7A, COPZ1, CORO7, CPLANE1, CPNE2, CPOX, CPSF4, CPT1B, CREBBP, CRTC1, CRYBG1, CSNK1E, CSNK2A1, CSRNP1, CSRP1, CSTF3, CTC1, CTDNEP1, CTDSP1, CTSA, CTSH, CUTA, CUX1, CYB561A3, CYFIP1, CYP2S1, DBNL, DCAF11, DCAF5, DDAH2, DDB1, DDTL, DDX31, DDX39A, DDX5, DGLUCY, DHRS4L2, DHX8, DIP2A, DISC1, DLG1, DLGAP3, DLGAP4, DMTN, DNAJA3, DNAJB5, DNM2, DOT1L, DRC7, DTNBP1, DYSF, DZANK1, EEF1D, EGFL7, EIF2B5, EIF4G1, ELMO1, EML1, EMP1, ENSA, ENTPD6, ENTR1, EPHB6, EPN1, EPN2, EPX, ERGIC1, ESPN, EXD2, EZH1, FAM110A, FAM177A1, FAM222B, FAXDC2, FBF1, FBXL12, FBXW7, FCGR2A, FCGR3A, FCGR3B, FCHSD1, FDFT1, FDXR, FGR, FHOD1, FKBP15, FKBP8, FLT3LG, FN1, FN3KRP, FOLR2, FOXRED1, FTCD, FUOM, FUS, FUZ, FYCO1, GABARAPL1, GABBR1, GALT, GAS7, GBGT1, GET1, GFOD2, GGA2, GGA3, GIMAP8, GLI4, GMDS, GMFG, GNA13, GOLGA4, GON4L, GOSR2, GPR132, GPR55, GPSM3, GRB2, GSTM2, GTF3C1, GUCD1, GULP1, GZMB, HAUS8, HBG1, HDAC6, HDAC7, HEATR6, HECTD1, HEMK1, HEMK2, HK1, HLA-C, HLA-F, HMGA1, HMGA2, HNF1A, HNRNPF, HOOK2, HOPX, HSP90AB1, HVCN1, HYAL3, IFFO1, IFI6, IFNGR2, IKZF3, IL32, ILK, IMPDH1, INF2, INPP5K, INPPL1, IP6K2, IQCN, IRAK1, IRAK4, IRF5, IRF9, ITFG2, ITGA3, ITGAL, ITGB2, ITIH4, ITSN1, JAK3, JAML, JMJD6, KANSL1, KARS1, KATNBL1, KCNAB2, KCTD17, KIAA0753, KIF13B, KLHDC4, KLHL32, KLRK1, KXD1, LARP1B, LASP1, LAT, LAT2, LDLR, LEMD2, LENG8, LENG9, LETM2, LFNG, LGALS12, LGALS9, LGMN, LILRA6, LIPA, LITAF, LLGL2, LMF1, LOC102724159, LPAR2, LPIN1, LRRC28, LSM7, LTB4R, LY9, LZTR1, LZTS3, MAGED2, MAN1B1, MAP3K7CL, MAP4, MAP4K4, MAP7D1, MAPKAP1, MARK3, MAST4, MBD3, MCF2L, MCM7, MCRS1, MCTP1, MDN1, MEAK7, MECP2, MED15, MED16, MED27, MEN1, METTL6, MFGE8, MFNG, MFSD12, MGAM, MGAT5B, MIMS1, MKNK2, MKRN1, MMAB, MMP19, MOB3C, MON1B, MPI, MPST, MRPS12, MRPS18A, MRTFA, MSANTD3, MTERF4, MTHFD1L, MTHFSD, MTURN, MUSTN1, MYADM, MYB, MYDGF, NAA60, NAB2, NAIP, NAP1L4, NARF, NAT14, NCOR2, NDUFA11, NDUFS1, NECAB3, NFATC2, NFATC4, NFKBIE, NIBAN2, NIN, NIPAL1, NOP16, NPIPB13, NPLOC4, NR1H2, NR4A2, NRBP2, NSMF, NTMT1, NUB1, NUCB1, NUDT16, NUMBL, NUP62, OBSL1, OGFR, ORAI2, OSBPL5, OSBPL7, OTUD5, OXLD1, PABPN1, PAIP2, PALM, PARP6, PAX5, PCDH9, PCIF1, PDE1B, PDE4A, PDE6B, PDLIM7, PDPK1, PDXDC1, PDXK, PEX16, PGPEP1, PGRMC2, PGS1, PHACTR2, PHF7, PHF8, PI4KB, PICK1, PIGQ, PKD1, PKIG, PKMYT1, PLCB2, PLD1, PLD3, PLD4, PLEKHG5, PLK3, PLOD3, PLSCR3, PLTP, PNKP, PNOC, PNPLA7, POR, PPA2, PPME1, PPP2R5C, PPP3CB, PPP4R1, PPP6R2, PREPL, PRF1, PRKAB1, PRKAR1B, PRMT2IP, PRMT5, PROS1, PRR5, PRRC2C, PRTN3, PSME3IP1, PSMG4, PTGES2, PTP4A3, PTPA, PTPN7, PUS7, PWWP3A, PXK, QARS1, QTRT1, RAB11B, RAB5B, RAB5C, RABGGTA, RAD23A, RAD51AP1, RALGPS1, RANGAP1, RAP1GAP2, RAPGEFL1, RARA, RASA1, RASA4, RASGRP4, RASSF1, RASSF5, RBBP8, RBX1, RELA, RELL2, REXO2, RFTN1, RGL4, RGS3, RGS6, RHBDD2, RHD, RHOC, RNASEH2C, RNF111, RNF130, RNF146, RNF166, RNF216, RNF32, RNF4, RPAIN, RPL18, RPL28, RPL36, RPLP0, RPP38, RPS6KA1, RPS6KL1, RPUSD1, RRP8, RTEL1, RTN2, RUNX1T1, RUSC1, S100A4, SARNP, SART1, SBF1, SCARB1, SCP2, SCRN2, SEC13, SEC61A2, SELENBP1, SELENOO, SEMA6B, SEMA6C, SENP5, SEPTIN9, SERINC5, SETD5, SFXN2, SGSH, SGSM2, SH3BP2, SH3RF1, SH3TC1, SH3TC2, SHANK1, SHC1, SIN3B, SKA1, SKA2, SLC16A5, SLC25A35, SLC25A45, SLC27A1, SLC2A14, SLC35A2, SLC43A3, SLC50A1, SLC75A1, SLMAP, SMIM7, SNRNP70, SNUPN, SNX4, SORBS1, SOX6, SP110, SPINDOC, SPOCK2, SPPL2B, SPRYD3, SQSTM1, SRPRA, SRRM2, SSBP3, SSBP4, SSH2, SSH3, SSR3, ST3GAL3, ST6GALNAC6, STAT5A, STEAP3, STIMATE-MUSTN1, STK25, STMN3, STOML1, STRBP, STX16, STX4, STXBP1, STXBP2, SUPT4H1, SYCE2, SYMPK, SYNE3, SYNGAP1, SZRD1, TACC1, TAF1C, TAFAZZIN, TAGAP, TANGO2, TBC1D9B, TCF3, TCF7, TECR, TEX2, TEX264, TFEB, TIMP1, TIRAP, TLE2, TLE3, TM2D3, TMBIM1, TMC8, TMEM14C, TMEM161A, TMEM161B, TMEM170A, TMEM176B, TMEM185A, TMEM254, TMEM63A, TMEM94, TMEM97, TMUB2, TNFRSF14, TNFSF13, TNK2, TNPO2, TOMM40L, TP53, TP53I11, TPCN2, TPM3, TRIM14, TRIO, TRMU, TRPM7, TSC2, TSC22D3, TSLIG1, TSPAN32, TSSC4, TTLL11, TXN2, UBAC2, UBALD1, UBL7, UBTF, UCP3, UPB1, UQCC1, USP36, VAC14, VPS28, WARS1, WIPI2, XPO6, XRCC3, YPEL4, YWHAZ, ZC3H12D, ZCCHC17, ZEB2, ZFAND2B, ZNF213, ZNF324, ZNF484, ZNF506, ZNF696, ZNF721, ZNF765, ZNF814, ZNF827, ZNF83, ZNFX1, ZSCAN18, ZSCAN29
Column: 41598_2025_20187_MOESM3_ESM.xlsx-Sheet1-gene_id_1

Genes (695): ABCA7, ABCC5, ABCF2, ABTB1, ACAD9, ACADM, ACHE, ACO2, ACSF3, ACTN1, ACVR1B, ADAM19, ADAM8, ADAMTS10, ADD1, ADGRE5, ADGRG1, ADM, ADPGK, ADTRP, AFDN, AGAP3, AHDC1, AHSA1, AKAP8, ALG3, ALKBH2, ALMS1, AMPD2, AMT, ANAPC5, ANKDD1A, ANKRD27, ANKRD46, APBA2, APBB1, APBB3, APOC2, ARAP3, ARFGAP2, ARFGAP3, ARFIP2, ARFRP1, ARHGAP25, ARHGAP27, ARHGAP4, ARHGEF1, ARHGEF16, ARHGEF2, ARL4A, ARRDC2, ASB8, ASCC1, ASIC1, ASL, ASPH, ASPSCR1, ATG101, ATG9A, ATP2A3, ATP2C1, ATP5MF, ATP5MJ, ATXN2L, ATXN3, B9D1, BCL7B, BKGD, BRD2, BSDC1, BTNL8, BUD23, C15orf40, C19orf47, C21orf58, C2CD3, CACNA1A, CACNA2D2, CACNA2D4, CACTIN, CAMSAP3, CAMTA2, CAPN3, CAPNS1, CAPRIN2, CARMIL2, CARNS1, CARS1, CASP8, CBX7, CCDC142, CCDC57, CCDC61, CCDC88B, CCL28, CCT3, CD177, CD300A, CD40, CD59, CD81, CD82, CDH23, CDK10, CDK16, CELF3, CEP70, CERS4, CERS5, CFAP298, CFAP410, CHD2, CHD3, CHID1, CHN2, CHRAC1, CHRNA7, CHRNE, CHST15, CIC, CLASRP, CLDN15, CLEC7A, CLMB, CLU, CNDP2, COA8, COG4, COPB2, COPS2, COPS7A, COPZ1, CORO7, CPLANE1, CPNE2, CPOX, CPSF4, CPT1B, CREBBP, CRTC1, CSNK1E, CSNK2A1, CSRNP1, CSRP1, CSTF3, CTC1, CTDNEP1, CTDSP1, CTSA, CTSH, CUTA, CUX1, CYB561A3, CYFIP1, CYP2S1, DBNL, DCAF11, DCAF5, DDAH2, DDB1, DDTL, DDX31, DDX39A, DDX5, DGLUCY, DHRS4L2, DHX8, DIP2A, DISC1, DLG1, DLGAP3, DLGAP4, DMTN, DNAJA3, DNAJB5, DNM2, DOT1L, DRC7, DTNBP1, DYSF, DZANK1, EEF1D, EGFL7, EIF2B5, EIF4G1, ELMO1, EML1, EMP1, ENSA, ENTPD6, ENTR1, EPHB6, EPN1, EPN2, EPX, ERGIC1, ESPN, EXD2, EZH1, FAM110A, FAM177A1, FAM222B, FAXDC2, FBF1, FBXL12, FBXW7, FCGR2A, FCGR3A, FCGR3B, FCHSD1, FDFT1, FDXR, FGR, FHOD1, FKBP15, FKBP8, FLT3LG, FN1, FN3KRP, FOLR2, FOXRED1, FTCD, FUOM, FUS, FUZ, FYCO1, GABARAPL1, GABBR1, GALT, GAS7, GBGT1, GET1, GFOD2, GGA2, GGA3, GIMAP8, GLI4, GMDS, GMFG, GNA13, GOLGA4, GON4L, GOSR2, GPR132, GPR55, GPSM3, GRB2, GSTM2, GTF3C1, GUCD1, GULP1, GZMB, HAUS8, HBG1, HDAC6, HDAC7, HEATR6, HECTD1, HEMK1, HEMK2, HK1, HLA-C, HLA-F, HMGA1, HMGA2, HNF1A, HNRNPF, HOOK2, HOPX, HSP90AB1, HVCN1, HYAL3, IFFO1, IFI6, IFNGR2, IKZF3, IL32, ILK, IMPDH1, INF2, INPP5K, INPPL1, IP6K2, IQCN, IRAK1, IRAK4, IRF5, IRF9, ITFG2, ITGA3, ITGAL, ITGB2, ITIH4, ITSN1, JAK3, JAML, JMJD6, KANSL1, KARS1, KATNBL1, KCNAB2, KCTD17, KIAA0753, KIF13B, KLHDC4, KLHL32, KLRK1, KXD1, LARP1B, LASP1, LAT, LAT2, LDLR, LEMD2, LENG8, LENG9, LETM2, LFNG, LGALS12, LGALS9, LGMN, LILRA6, LIPA, LITAF, LLGL2, LMF1, LPAR2, LPIN1, LRRC28, LSM7, LTB4R, LY9, LZTR1, LZTS3, MAGED2, MAN1B1, MAP3K7CL, MAP4, MAP4K4, MAP7D1, MAPKAP1, MARK3, MAST4, MBD3, MCF2L, MCM7, MCRS1, MCTP1, MDN1, MEAK7, MECP2, MED15, MED16, MED27, MEN1, METTL6, MFGE8, MFNG, MFSD12, MGAM, MGAT5B, MIMS1, MKNK2, MKRN1, MMAB, MMP19, MOB3C, MON1B, MPI, MPST, MRPS12, MRPS18A, MRTFA, MSANTD3, MTERF4, MTHFD1L, MTHFSD, MTURN, MUSTN1, MYADM, MYB, MYDGF, NAA60, NAB2, NAIP, NAP1L4, NARF, NAT14, NCOR2, NDUFA11, NDUFS1, NECAB3, NFATC2, NFATC4, NFKBIE, NIBAN2, NIN, NIPAL1, NOP16, NPIPB13, NPLOC4, NR1H2, NR4A2, NRBP2, NSMF, NTMT1, NUB1, NUCB1, NUDT16, NUMBL, NUP62, OBSL1, OGFR, ORAI2, OSBPL5, OSBPL7, OTUD5, OXLD1, PABPN1, PAIP2, PALM, PARP6, PAX5, PCDH9, PCIF1, PDE1B, PDE4A, PDE6B, PDLIM7, PDPK1, PDXDC1, PDXK, PEX16, PGPEP1, PGRMC2, PGS1, PHACTR2, PHF7, PHF8, PI4KB, PICK1, PIGQ, PKD1, PKIG, PKMYT1, PLCB2, PLD1, PLD3, PLD4, PLEKHG5, PLK3, PLOD3, PLTP, PNKP, PNOC, PNPLA7, POR, PPA2, PPME1, PPP2R5C, PPP3CB, PPP4R1, PPP6R2, PREPL, PRF1, PRKAB1, PRKAR1B, PRMT2IP, PRMT5, PROS1, PRR5, PRRC2C, PRTN3, PSME3IP1, PSMG4, PTGES2, PTP4A3, PTPA, PTPN7, PUS7, PXK, QTRT1, RAB11B, RAB5B, RAB5C, RABGGTA, RAD23A, RAD51AP1, RALGPS1, RANGAP1, RAP1GAP2, RAPGEFL1, RARA, RASA1, RASA4, RASGRP4, RASSF1, RASSF5, RBBP8, RBX1, RELA, RELL2, REXO2, RFTN1, RGL4, RGS3, RGS6, RHBDD2, RHD, RHOC, RNASEH2C, RNF111, RNF130, RNF146, RNF166, RNF216, RNF32, RNF4, RPAIN, RPL18, RPL28, RPL36, RPLP0, RPP38, RPS6KA1, RPS6KL1, RPUSD1, RRP8, RTEL1, RTN2, RUNX1T1, RUSC1, S100A4, SARNP, SART1, SBF1, SCARB1, SCP2, SCRN2, SEC13, SEC61A2, SELENBP1, SELENOO, SEMA6B, SEMA6C, SENP5, SEPTIN10, SEPTIN11, SEPTIN12, SEPTIN14, SEPTIN9, SERINC5, SETD5, SFXN2, SGSH, SGSM2, SH3BP2, SH3RF1, SH3TC1, SH3TC2, SHANK1, SHC1, SIN3B, SKA1, SKA2, SLC16A5, SLC25A35, SLC25A45, SLC27A1, SLC2A14, SLC35A2, SLC43A3, SLC50A1, SLC75A1, SLMAP, SMIM7, SNRNP70, SNUPN, SNX4, SORBS1, SOX6, SP110, SPINDOC, SPOCK2, SPPL2B, SPRYD3, SQSTM1, SRPRA, SRRM2, SSBP3, SSBP4, SSH2, SSH3, SSR3, ST3GAL3, ST6GALNAC6, STAT5A, STEAP3, STIMATE-MUSTN1, STK25, STMN3, STOML1, STRBP, STX16, STX4, STXBP1, STXBP2, SUPT4H1, SYCE2, SYMPK, SYNE3, SYNGAP1, SZRD1, TACC1, TAF1C, TAGAP, TANGO2, TBC1D9B, TCF3, TCF7, TECR, TEX2, TEX264, TFEB, TIMP1, TIRAP, TLE2, TLE3, TM2D3, TMBIM1, TMC8, TMEM14C, TMEM161A, TMEM161B, TMEM170A, TMEM176B, TMEM185A, TMEM254, TMEM63A, TMEM94, TMEM97, TMUB2, TNFRSF14, TNFSF13, TNK2, TNPO2, TOMM40L, TP53, TP53I11, TPCN2, TPM3, TRIM14, TRIO, TRMU, TRPM7, TSC2, TSC22D3, TSLIG1, TSPAN32, TSSC4, TTLL11, TXN2, UBAC2, UBALD1, UBL7, UBTF, UCP3, UPB1, UQCC1, USP36, VAC14, VPS28, WARS1, WIPI2, XPO6, XRCC3, YPEL4, YWHAZ, ZC3H12D, ZCCHC17, ZEB2, ZFAND2B, ZNF213, ZNF324, ZNF484, ZNF506, ZNF696, ZNF721, ZNF765, ZNF814, ZNF827, ZNF83, ZNFX1, ZSCAN18, ZSCAN29
Column: 41598_2025_20187_MOESM3_ESM.xlsx-Sheet1-gene_name_1

Paper: PMC12534428
